Paper: PMC7076158 (part 7 of 7)
Gene lists read by software from the paper's tables and supplementary files (Rummagene). Names were converted to human gene symbols, whatever the organism studied; row order is not kept.

Column: Table_1.XLS-T09_CIRI_Predict-Symbol
Caption: generated for each sample with different regions of the genome (Figure 1A). The CIRI (**Supplementary Table S1**)  Click here for additional data file
Genes (2429): AARS1, AASDH, AATF, ABCA13, ABCA3, ABCA5, ABCB10, ABCB6, ABCB7, ABCC1, ABCC4, ABCC5, ABCG2, ABHD18, ABHD2, ABHD3, ABI1, ABI2, ABRAXAS2, ACACB, ACAP1, ACAP2, ACER2, ACER3, ACSF3, ACSL3, ACSL6, ACSS1, ACTR1A, ACTR3, ACVR2A, ACYP2, ADAMTS17, ADAMTSL5, ADARB1, ADAT1, ADCK1, ADCY7, ADCY9, ADD3, ADGRA2, ADGRD1, ADGRE1, ADGRE2, ADGRE3, ADGRE5, ADIPOR2, ADNP, ADPGK, AFF1, AFF4, AFG2A, AFTPH, AGFG1, AGFG2, AGGF1, AGK, AGO2, AGO3, AGPAT3, AGPAT4, AGTPBP1, AHCTF1, AK2, AKAP10, AKAP13, AKAP17A, AKAP7, AKAP8L, AKR1C2, AKR1E2, AKT3, ALAS1, ALDH9A1, ALG6, ALG8, ALMS1, ALS2, AMBRA1, AMD1, AMFR, AMPD3, AMY2B, ANAPC1, ANAPC7, ANK1, ANKAR, ANKFY1, ANKH, ANKHD1, ANKHD1-EIF4EBP3, ANKIB1, ANKMY1, ANKRD11, ANKRD12, ANKRD13C, ANKRD17, ANKRD26, ANKRD27, ANKRD28, ANKRD36, ANKRD42, ANKRD46, ANKRD55, ANLN, ANO10, ANP32B, ANXA7, AOAH, AP1G1, AP2A2, AP2B1, AP3B1, AP3D1, AP4B1, AP4E1, AP5M1, APAF1, APBA2, APBB1IP, API5, APLF, APOBEC3A, APOBEC3F, APOOL, AQR, ARAP2, ARCN1, AREL1, ARFGAP3, ARFGEF2, ARHGAP12, ARHGAP19, ARHGAP23, ARHGAP26, ARHGEF12, ARHGEF19, ARHGEF37, ARID1A, ARID1B, ARID2, ARIH1, ARIH2, ARL15, ARL8B, ARMC1, ARMC6, ARMC8, ARMH3, ARRDC4, ARRDC5, ARSB, ARSG, ASAP1, ASB1, ASCC2, ASCC3, ASH1L, ASH2L, ASXL1, ASXL2, ATAD1, ATAD2, ATAD2B, ATAD5, ATE1, ATF1, ATF2, ATF6, ATF6B, ATF7IP, ATG14, ATG16L1, ATG2B, ATG7, ATL2, ATM, ATOSA, ATP11B, ATP13A1, ATP13A3, ATP23, ATP2B1, ATP2B4, ATP2C1, ATP5F1A, ATP5F1C, ATP6V0A1, ATP7A, ATP8B1, ATP8B4, ATP9B, ATR, ATXN1, ATXN10, ATXN2, ATXN7, ATXN7L1, AUH, AURKA, AVEN, AVL9, AXIN1, B4GALT5, BABAM1, BACE2, BACH1, BACH2, BANP, BARD1, BAZ1A, BAZ2A, BAZ2B, BBS9, BBX, BCAS3, BCKDHA, BCL11B, BCL2, BCL2L11, BICRAL, BIN2, BIRC2, BIRC6, BKGD, BMP2K, BMPR2, BPTF, BRAF, BRAP, BRAT1, BRCA1, BRCA2, BRD1, BRD4, BRD8, BRF1, BRIP1, BROX, BRPF3, BRWD1, BSDC1, BTAF1, BTBD10, BTBD7, BTN2A2, BTRC, BUB1B, BUD13, BUD23, BZW2, C1GALT1, C1orf50, C21orf58, C2CD3, C2CD5, C2orf42, C5, C5orf15, C6orf136, C6orf89, CAB39, CACNA1C, CACTIN, CALCOCO2, CAMK1, CAMK1D, CAMK2G, CAMKMT, CAMLG, CAMSAP1, CANX, CAPN15, CAPRIN1, CAPRIN2, CAPZA1, CARD8, CARF, CARHSP1, CARM1, CARNMT1, CARS1, CARS2, CASP2, CASP8AP2, CASP9, CASTOR2, CATSPERG, CBFA2T2, CBFB, CBL, CBLB, CBR4, CC2D1A, CCAR1, CCDC126, CCDC134, CCDC138, CCDC15, CCDC180, CCDC22, CCDC47, CCDC57, CCDC66, CCDC7, CCDC88C, CCDC9, CCDC91, CCNB1, CCNE2, CCNF, CCS, CCSER2, CCT2, CCZ1B, CD109, CD226, CD2AP, CD300LF, CD36, CD44, CD46, CD47, CD58, CD83, CD99L2, CDC14A, CDC14B, CDC16, CDC25C, CDC27, CDC42, CDC42BPA, CDC7, CDH1, CDK10, CDK12, CDK14, CDK17, CDK19, CDK5RAP2, CDK8, CDKAL1, CDKN3, CDYL, CDYL2, CEACAM6, CELF1, CELF2, CENPH, CENPI, CENPL, CEP128, CEP131, CEP135, CEP162, CEP192, CEP20, CEP250, CEP350, CEP43, CEP44, CEP57L1, CEP76, CEP85, CEP85L, CEP95, CEP97, CEPT1, CERS2, CERS5, CERS6, CFLAR, CHAF1A, CHD1L, CHD2, CHD6, CHD7, CHD8, CHD9, CHEK2, CHFR, CHMP4A, CHMP5, CHPT1, CHRNA2, CHST12, CHST15, CHSY1, CIMAP2, CIRBP, CIZ1, CKAP5, CLASP1, CLASP2, CLCN3, CLDN15, CLDND1, CLEC16A, CLEC2D, CLIP1, CLIP2, CLIP4, CLK1, CLN6, CLNS1A, CMC1, CMTM3, CMTM7, CNIH4, CNOT1, CNOT11, CNOT2, CNOT3, CNOT4, CNOT6, CNOT6L, CNOT9, CNST, CNTLN, CNTRL, CNTROB, COA1, COG2, COG3, COLGALT1, COP1, COPA, COPB1, COPG1, COQ10B, COQ8A, COQ8B, CORO1C, CPEB1, CPEB4, CPNE2, CPSF2, CPSF6, CPT1A, CR1, CR1L, CRADD, CRAMP1, CRBN, CREB1, CREBBP, CREBRF, CRK, CRKL, CRLF3, CRLS1, CRPPA, CRTC3, CRY2, CSE1L, CSF2RA, CSGALNACT2, CSNK1G3, CSTF3, CTBP1, CTC1, CTCF, CTDP1, CTDSPL2, CTNNA1, CTNNB1, CTPS2, CTSZ, CUL3, CUL5, CUL9, CUX1, CYB561A3, CYB5R3, CYB5R4, CYBRD1, CYFIP2, CYLD, CYP2R1, CYP2U1, CYSTM1, DAAM1, DAGLB, DAP3, DAZAP2, DBP, DCAF1, DCAF11, DCAF16, DCAF17, DCAF5, DCAF6, DCLRE1B, DCP1A, DCP2, DCTN2, DCUN1D3, DCUN1D4, DDB1, DDHD2, DDI2, DDX1, DDX21, DDX50, DDX55, DDX6, DDX60, DEF6, DEGS1, DENND10, DENND1A, DENND1B, DENND3, DENND4A, DENND4C, DENND6A, DEPDC1B, DEPDC5, DERL1, DERL2, DGCR2, DGKD, DHDDS, DHPS, DHRS3, DHRSX, DHTKD1, DHX16, DHX29, DHX33, DHX8, DIAPH1, DIDO1, DIP2A, DIPK2A, DLC1, DLG1, DMTN, DMXL1, DNA2, DNAAF5, DNAI4, DNAJA3, DNAJA4, DNAJB12, DNAJB6, DNAJC16, DNAJC5, DNAJC6, DNAJC7, DNASE2, DNHD1, DNM3, DNMT1, DNMT3A, DNPH1, DOCK11, DOCK7, DOCK8, DOP1A, DOP1B, DOT1L, DPAGT1, DPF3, DPP8, DPY19L1, DRAM1, DROSHA, DSTYK, DTHD1, DTL, DTNB, DYM, DYNC1H1, DYNLT1, DYRK1A, DYRK1B, DYSF, DZIP3, E2F1, E2F8, ECD, ECE1, ECHDC3, ECPAS, ECSIT, ECT2, EDEM3, EEF1AKMT1, EEF2K, EEFSEC, EEIG1, EFCAB13, EFR3A, EFTUD2, EHMT1, EIF1B, EIF2AK1, EIF2AK2, EIF2AK4, EIF2D, EIF3E, EIF3H, EIF4A2, EIF4B, EIF4E3, EIF4ENIF1, EIF4G3, ELF1, ELF2, ELK4, ELL2, ELMOD3, ELOVL5, ELP3, EMB, EMC2, EMC3, EMILIN2, EML2, EMSY, ENGASE, EP300, EPB41, EPB41L4A, EPB41L5, EPC2, EPDR1, EPG5, EPHB4, EPM2A, EPN2, EPS15, EPS15L1, EPSTI1, ERAP1, ERBB2, ERBIN, ERC1, ERCC2, ERCC6, ERI3, ERMAP, ERN1, ERP44, ESPL1, ESYT2, ETFA, ETV6, EVA1C, EXO5, EXOC1, EXOC6, EXOC6B, EXOSC1, EXT2, EXTL3, EYA3, EZH1, EZH2, FADS2, FAF1, FAM114A2, FAM117A, FAM120A, FAM120B, FAM13A, FAM13B, FAM168B, FAM169A, FAM193A, FAM193B, FAM20B, FAM53B, FAN1, FANCA, FANCC, FANCI, FANCL, FAR2, FARP2, FARS2, FARSA, FARSB, FASTKD1, FBH1, FBRSL1, FBXL17, FBXL3, FBXL4, FBXO22, FBXO30, FBXO33, FBXO34, FBXO4, FBXO7, FBXO9, FBXW11, FBXW4, FBXW7, FBXW8, FCGBP, FCHO1, FCHO2, FCSK, FDFT1, FECH, FEM1C, FGD3, FGD4, FGGY, FHDC1, FHIP1B, FHIP2A, FIP1L1, FIRRM, FKBP5, FKBP8, FLACC1, FLCN, FLI1, FLT3LG, FLVCR1, FMR1, FNBP4, FNDC3B, FNIP1, FNIP2, FNTA, FOCAD, FOXJ2, FOXJ3, FOXK2, FOXM1, FOXN2, FOXN3, FOXO1, FOXO3, FOXP1, FOXRED1, FRMD4A, FRMD8, FRY, FRYL, FUNDC1, FUT8, FXR1, FYB1, G3BP1, GAB1, GAB3, GABPB1, GABPB2, GADD45GIP1, GAK, GALK2, GALNT10, GALNT7, GANAB, GAPVD1, GARRE1, GAS2L3, GATAD2A, GATAD2B, GBA1, GBF1, GCAT, GCLC, GCLM, GCN1, GDI2, GDPD5, GFM2, GFOD2, GGA3, GGPS1, GIGYF2, GIN1, GIT2, GK, GLB1, GLCCI1, GLCE, GLE1, GLG1, GLIS2, GLS, GLUL, GLYR1, GMCL1, GMEB1, GMIP, GMPS, GNAQ, GNB1, GNB4, GNG7, GNL3L, GNPTAB, GOLGA4, GOLGA5, GOLGA7, GOLIM4, GOLM1, GON4L, GPAT4, GPATCH1, GPATCH2L, GPBP1, GPBP1L1, GPCPD1, GPLD1, GPR107, GPR137B, GPR155, GRAMD1B, GRAP2, GRHPR, GRIK5, GRIPAP1, GSAP, GSE1, GSK3B, GSR, GSTK1, GTF2B, GTF3C1, GTF3C2, GTF3C5, GTPBP10, GTSE1, GUF1, GUSB, GYPB, GYS1, GZMM, H6PD, HABP4, HADHB, HAGH, HAL, HAT1, HAUS1, HAUS4, HAUS6, HBP1, HDAC4, HDAC5, HDAC9, HEATR5A, HEATR5B, HECA, HECTD1, HECTD4, HELQ, HELZ, HENMT1, HEPACAM2, HERC1, HERC2, HERC4, HERPUD2, HEXA, HIBADH, HINFP, HIP1, HIPK1, HIPK2, HIPK3, HIRA, HIVEP3, HLTF, HM13, HMGCL, HMGCS1, HNRNPC, HNRNPD, HNRNPL, HNRNPM, HNRNPUL2, HP1BP3, HPRT1, HPS1, HPS4, HPS5, HROB, HSD17B11, HSDL2, HSF5, HSPA4, HTT, HUWE1, HYCC1, HYCC2, IBTK, ICE2, IDE, IFFO1, IFNGR2, IFT122, IFT52, IGF1R, IGF2BP2, IGF2R, IKBKB, IKZF1, IL15RA, IL21R, IL27RA, IL3RA, IL4R, ILF2, ILKAP, ILRUN, IMMP1L, INCENP, INO80, INO80C, INO80D, INPP5B, INSR, INTS12, INTS6, INTS6L, INTS7, INTS8, INTU, IPO7, IPO9, IQSEC1, IRAK3, IREB2, ISOC1, ITCH, ITFG2, ITGA4, ITGAL, ITGAM, ITGAX, ITGB3BP, ITGB5, ITK, ITPA, ITPR2, ITSN1, JADE1, JAK2, JAZF1, KANK2, KANSL1, KANSL1L, KANSL3, KAT2B, KAT6A, KAT6B, KAT7, KATNAL1, KATNIP, KBTBD2, KCMF1, KCNH2, KCNQ1, KDELR2, KDM1A, KDM1B, KDM3B, KDM4B, KDM4C, KDM6A, KDM7A, KDM8, KEAP1, KEL, KHDC4, KHDRBS1, KIAA0232, KIAA0319L, KIAA0586, KIAA1191, KIAA1328, KIDINS220, KIF14, KIF15, KIF18A, KIF18B, KIF24, KIF4A, KIFAP3, KIFC1, KLF12, KLF13, KLHDC1, KLHDC10, KLHDC4, KLHL15, KLHL22, KLHL24, KLHL5, KLHL7, KLHL8, KMT2A, KMT2C, KMT2E, KMT5B, KNL1, KNSTRN, KNTC1, KPNA3, KPNA5, KPNA6, KRABD5, KREMEN1, KRIT1, KTN1, L3MBTL3, LARP1B, LARP4, LARP4B, LAT2, LATS1, LATS2, LBR, LCAT, LCK, LCLAT1, LCOR, LCP2, LDAH, LDB1, LDLR, LDLRAD3, LDLRAD4, LEPROTL1, LETMD1, LGR6, LIG1, LIG3, LIMK2, LIN54, LIN9, LLGL2, LMBR1, LMBR1L, LMBRD2, LMF1, LMO2, LMTK2, LNPEP, LNPK, LNX2, LONP2, LPAR1, LPAR3, LPCAT1, LPCAT3, LPIN1, LPIN2, LPP, LRBA, LRCH3, LRIG1, LRP5, LRR1, LRRC28, LRRC37B, LRRC43, LRRC58, LRRC63, LRRC8A, LRRC8C, LRRFIP2, LRWD1, LSM14A, LSR, LTBP1, LUC7L3, LYST, LZIC, MACO1, MAD1L1, MADD, MAGED1, MAML1, MAML2, MAML3, MAN1A1, MAN1A2, MAN2A1, MAN2B1, MAN2B2, MANBA, MAP1S, MAP2K1, MAP2K4, MAP3K1, MAP3K4, MAP3K5, MAP3K7CL, MAP4, MAP4K3, MAP4K5, MAP7D2, MAPK1, MAPK6, MAPK8, MAPK9, MARF1, MARK3, MARK4, MARVELD3, MAST2, MAST3, MASTL, MATR3, MAU2, MBD5, MBNL1, MBNL3, MBOAT2, MBTD1, MCCC1, MCM10, MCM4, MCMBP, MCPH1, MCTP2, MCU, MDGA1, ME1, MECP2, MED1, MED12L, MED13, MED13L, MED14, MED15, MED16, MED17, MED23, MED24, MEF2A, MEF2D, MELK, MEMO1, METTL16, METTL17, METTL25, METTL3, METTL4, METTL6, MFAP3, MFN2, MFSD11, MFSD8, MGA, MGAM, MGAT4A, MGLL, MGRN1, MGST2, MIB1, MICAL1, MICAL3, MID2, MIER2, MIMS1, MINDY3, MINPP1, MKLN1, MLLT1, MLLT10, MLXIP, MLYCD, MMD, MMS19, MMS22L, MNT, MOB1B, MOB3A, MORC3, MPHOSPH8, MPHOSPH9, MPP1, MRE11, MROH1, MRPL2, MRPL22, MRPL30, MRPL39, MRPL4, MRPL47, MRPS35, MRRF, MRS2, MRTFA, MRTFB, MTBP, MTHFD2L, MTHFR, MTM1, MTMR14, MTMR3, MTMR9, MTOR, MTR, MTRF1, MUTYH, MVK, MVP, MX2, MYBL1, MYBL2, MYCBP2, MYH10, MYH11, MYO19, MYO1F, MYO5A, MYO9A, MYO9B, N4BP2L2, NAA15, NAA50, NAB1, NACC2, NAGLU, NAGPA, NAP1L4, NAPB, NAPG, NARF, NBAS, NBEAL1, NCAPD2, NCAPG, NCAPG2, NCAPH, NCBP3, NCLN, NCOA1, NCOA2, NCOA4, NCOR1, NCOR2, NCR1, NDC1, NDEL1, NDFIP1, NDOR1, NDST1, NDUFA10, NDUFS1, NDUFS4, NDUFS8, NECAP2, NEDD1, NEIL3, NEK1, NEK4, NEK6, NEK7, NEK9, NEMP1, NF1, NFAM1, NFAT5, NFATC1, NFATC2, NFATC2IP, NFATC3, NFE2L2, NFE2L3, NFIA, NFIC, NFIX, NFX1, NHLRC2, NIBAN3, NIPBL, NLK, NMRAL1, NNT, NOC2L, NOD1, NOL10, NOLC1, NOP14, NOP58, NPAT, NPHP3, NPL, NPLOC4, NPM1, NPRL3, NPTN, NR2C2, NR3C1, NR3C2, NRF1, NRXN3, NSD2, NSD3, NSFL1C, NSMAF, NSMCE2, NT5M, NUBPL, NUDC, NUMA1, NUMB, NUP153, NUP155, NUP205, NUP210, NUP214, NUP35, NUP50, NUP54, NUP58, NUP62CL, NUP88, NUP98, NUSAP1, NXPE3, OAT, ODF2, OGA, OGDH, OGG1, OMA1, OPA1, OPTN, ORC4, ORC5, OSBP2, OSBPL10, OSBPL2, OSBPL9, OTUD4, OXNAD1, OXR1, P2RX1, PABPC1, PADI4, PAK1, PAN3, PANK3, PAPOLA, PAPOLG, PARN, PARP11, PARP12, PARP16, PARP4, PARP8, PARPBP, PASK, PATL1, PATL2, PAXBP1, PAXIP1, PBRM1, PBX1, PCCB, PCED1B, PCF11, PCGF3, PCMT1, PCMTD1, PCNT, PCNX1, PCNX2, PDAP1, PDCD10, PDCD11, PDCD4, PDCD6IP, PDE3A, PDE3B, PDE4D, PDE5A, PDE8A, PDHX, PDIA4, PDK1, PDLIM5, PDS5A, PDS5B, PEAK1, PER2, PFKFB4, PFKP, PGAM5, PGAP3, PGAP6, PGLS, PGM2L1, PGPEP1, PGS1, PHACTR2, PHACTR4, PHC3, PHF12, PHF3, PHF7, PHIP, PHKB, PHLDB3, PHLPP2, PHRF1, PHYKPL, PI4KA, PI4KB, PIAS1, PIAS2, PIAS3, PICALM, PIGB, PIGF, PIGH, PIGN, PIGU, PIGV, PIK3C2A, PIK3C3, PIK3CB, PIK3CD, PIK3R4, PIKFYVE, PILRB, PIP4K2A, PIP4P2, PIP5K1A, PIP5K1B, PIP5K1C, PITPNM2, PITRM1, PKD1L3, PKD2, PKN1, PKN2, PKNOX1, PKP4, PLA2G6, PLAA, PLAC8, PLEKHM1, PLEKHM2, PLEKHM3, PLIN2, PLPBP, PLS1, PLTP, PLVAP, PLXNC1, PMS1, PNPLA6, POC1B, POC5, PODXL2, POGZ, POLA1, POLD1, POLDIP2, POLE, POLE2, POLI, POLL, POLQ, POLR1A, POLR1B, POLR3C, POLR3GL, POMZP3, POU2F1, PPA2, PPARA, PPARGC1B, PPFIA1, PPHLN1, PPIL2, PPIL3, PPM1A, PPM1D, PPM1G, PPOX, PPP1CB, PPP1R12C, PPP1R7, PPP2CA, PPP2R1B, PPP2R3B, PPP2R3C, PPP2R5C, PPP3CB, PPP4R1, PPP4R3A, PPP6R1, PPP6R2, PPP6R3, PRC1, PRDM2, PRDM4, PRELID2, PRIM2, PRIMPOL, PRKCB, PRKCE, PRKCZ, PRKD2, PRKD3, PRKDC, PRKRIP1, PRMT5, PRPF6, PRPSAP1, PRPSAP2, PRR12, PRR14, PRR14L, PRR4, PRR5L, PRRC1, PRRC2B, PRRC2C, PRUNE1, PSEN1, PSMA7, PSMB1, PSMB5, PSMC2, PSMD1, PSMD9, PSME3IP1, PSME4, PSMG2, PSPC1, PTAR1, PTBP1, PTBP3, PTDSS1, PTER, PTK2, PTP4A2, PTPN12, PTPN22, PTPN23, PTPN4, PTPN7, PTPN9, PTPRA, PTPRF, PTPRJ, PTTG1IP, PUM1, PUM2, PUS7, PWWP2A, PXYLP1, QRICH1, QSOX2, QTGAL, QTMAN, R3HCC1L, R3HDM1, R3HDM2, RAB11FIP1, RAB11FIP2, RAB12, RAB23, RAB29, RAB3D, RAB3GAP1, RAB3IP, RAB4A, RAB6A, RAB7A, RABEP1, RABEP2, RABEPK, RABGAP1L, RABGEF1, RABGGTA, RACGAP1, RAD18, RAD23B, RAD51C, RAD52, RAD54L2, RALBP1, RALY, RANBP10, RANBP2, RANBP3, RANBP9, RANGAP1, RAPGEF2, RARS1, RASA1, RASA3, RASGRF2, RASGRP1, RASGRP3, RASSF3, RB1, RB1CC1, RBBP8, RBCK1, RBL1, RBL2, RBM23, RBM25, RBM33, RBM39, RBM4, RBM41, RBM47, RBM6, RBMS1, RBPMS2, RC3H1, RC3H2, RCC1, RCL1, RDH11, RDH13, RECQL5, REL, RELL1, REPS1, REPS2, RERE, RETSAT, REV1, REV3L, REXO4, RFC2, RFT1, RFWD3, RFX1, RFX2, RFX3, RGS10, RGS12, RGS6, RHAG, RHBDD1, RHBDF2, RHCE, RHD, RHEB, RHOBTB3, RHOF, RHOT1, RICTOR, RIF1, RILPL1, RIN3, RINT1, RIOK3, RIPK1, RLF, RMC1, RMND5A, RNASEH2B, RNF10, RNF111, RNF114, RNF115, RNF123, RNF126, RNF13, RNF138, RNF144A, RNF145, RNF168, RNF19A, RNF19B, RNF213, RNF216, RNF24, RNF34, RNF38, RNPEP, RNPS1, ROCK1, RPA1, RPAP2, RPH3A, RPL14, RPRD1B, RPRD2, RPS5, RPS6KA3, RPS6KB1, RPS6KC1, RPTOR, RREB1, RRM1, RRP12, RSBN1L, RSPRY1, RSU1, RTN1, RTN4, RTTN, RUNX1, RUNX1T1, RUVBL1, RXRA, RYK, SACM1L, SAFB, SAFB2, SANBR, SAP130, SATB1, SAXO6, SBNO1, SCAF4, SCAF8, SCAI, SCAP, SCARF1, SCFD1, SCLT1, SCMH1, SCML4, SCNM1, SCYL2, SDE2, SDF4, SDHA, SDHAF2, SDK1, SEC14L3, SEC16A, SEC22A, SEC22C, SEC23B, SEC23IP, SEC24A, SEC24B, SEC24C, SEC31A, SEC63, SEL1L3, SELENOI, SELENOT, SEMA4B, SEMA4D, SENP1, SENP2, SENP5, SENP6, SEPSECS, SERGEF, SERINC3, SERINC5, SERPINE2, SETBP1, SETD2, SETD3, SETD5, SETDB1, SETDB2, SF3B1, SF3B3, SFI1, SFMBT1, SFMBT2, SFT2D2, SFXN5, SGMS1, SGPP1, SH2B3, SH2D3C, SH3BP1, SH3GL1, SH3GLB1, SH3PXD2A, SHISAL2A, SHKBP1, SHOC2, SHPRH, SIAE, SIK3, SIN3A, SIPA1L1, SIPA1L3, SIRAL2, SIRT1, SIRT5, SKA3, SKAP1, SKI, SLAIN1, SLAIN2, SLC11A1, SLC11A2, SLC12A6, SLC12A7, SLC12A9, SLC14A1, SLC14A2, SLC15A4, SLC16A10, SLC16A5, SLC19A1, SLC19A2, SLC20A2, SLC22A16, SLC22A23, SLC24A3, SLC25A21, SLC25A26, SLC25A42, SLC25A43, SLC26A8, SLC27A4, SLC29A1, SLC2A1, SLC2A14, SLC30A5, SLC30A6, SLC30A7, SLC33A1, SLC35A5, SLC35D2, SLC35E2B, SLC36A1, SLC37A3, SLC38A1, SLC38A10, SLC38A5, SLC38A6, SLC38A7, SLC38A9, SLC39A11, SLC39A8, SLC43A1, SLC43A3, SLC44A2, SLC45A4, SLC60A2, SLC66A2, SLC67A2, SLC6A9, SLC71A1, SLC7A1, SLC7A6, SLC8A1, SLC8A3, SLC8B1, SLC9A1, SLC9A7, SLC9A8, SLC9A9, SLC9D1, SLCO3A1, SLF1, SLF2, SLFN11, SLFN12L, SLTM, SLX4IP, SMAD2, SMAD3, SMAD4, SMARCA2, SMARCA4, SMARCA5, SMARCC1, SMARCC2, SMC1A, SMCHD1, SMG1, SMO, SMOX, SMPD4, SMURF1, SMYD4, SNAPC3, SNAPC4, SNRK, SNRPA, SNTB1, SNX1, SNX11, SNX13, SNX14, SNX20, SNX25, SNX27, SNX29, SNX5, SOAT1, SOCS7, SORBS1, SORT1, SOS2, SOX6, SP100, SP3, SPAG9, SPAST, SPATA13, SPECC1, SPECC1L, SPEN, SPG11, SPG21, SPG7, SPI1, SPIDR, SPNS3, SPPL3, SPTA1, SPTB, SRBD1, SRCAP, SREBF2, SRFBP1, SRPK2, SRRM2, SRSF11, SRSF4, SS18, SS18L1, SSH2, SSU72, ST3GAL3, ST3GAL4, ST7, STAG1, STAG2, STAM, STARD9, STAT2, STAT3, STAU1, STAU2, STIL, STK17B, STK24, STK35, STK38, STK39, STOM, STRN3, STT3A, STT3B, STX2, STX5, STX6, STXBP5, STYK1, STYXL1, SUCLG2, SUCO, SUGP1, SUGP2, SUMF1, SUPT16H, SUPT20H, SUSD1, SUSD3, SUZ12, SWT1, SYNRG, SYPL1, SYTL2, SYTL3, SZT2, TAB2, TAB3, TACC1, TADA2A, TAF1, TAF12, TAF2, TAF4, TAF6L, TAL1, TANC2, TANGO6, TANK, TAOK1, TAPT1, TARBP1, TARS2, TASOR, TASOR2, TASP1, TAX1BP1, TBC1D1, TBC1D12, TBC1D13, TBC1D14, TBC1D20, TBC1D22A, TBC1D22B, TBC1D23, TBC1D31, TBC1D32, TBC1D5, TBC1D8, TBCCD1, TBCD, TBCE, TBCEL, TBCK, TBL1X, TBL1XR1, TBPL1, TBX21, TBXAS1, TC2N, TCERG1L, TCF12, TCF25, TCF3, TCF7, TCHP, TCP11L2, TCTN1, TCTN2, TDG, TDP1, TDRD3, TECPR2, TECTA, TENT2, TENT4A, TENT4B, TEP1, TERF2, TESC, TET2, TEX2, TEX261, TFAP4, TFDP1, TFDP2, TFG, TFR2, TFRC, TGFB1, TGFBR2, TGFBR3, THADA, THAP4, THEMIS, THOC2, TIA1, TIAL1, TIMELESS, TIMM23, TIMMDC1, TIPARP, TLCD4-RWDD3, TLE4, TLN2, TLR5, TM2D1, TM4SF19, TM7SF3, TM9SF3, TMBIM4, TMC6, TMCC1, TMCC2, TMCO4, TMED2, TMEM109, TMEM116, TMEM120B, TMEM128, TMEM131, TMEM131L, TMEM135, TMEM138, TMEM14C, TMEM161B, TMEM164, TMEM165, TMEM181, TMEM184B, TMEM184C, TMEM209, TMEM230, TMEM245, TMEM260, TMEM38A, TMEM39B, TMEM41B, TMEM50A, TMEM59, TMEM71, TMLHE, TMTC1, TMTC2, TMTC3, TMX1, TMX4, TNFRSF21, TNIK, TNK2, TNKS2, TNPO1, TNPO2, TNPO3, TNRC18, TNRC6A, TNRC6B, TNRC6C, TNS3, TOLLIP, TOM1L2, TOP1, TOP2A, TOP6BL, TOPBP1, TP53BP2, TPCN1, TPK1, TPM4, TPRA1, TPT1, TRABD2A, TRAF5, TRAK2, TRAM1, TRAPPC10, TRAPPC11, TRAPPC4, TRAPPC8, TRAPPC9, TRDMT1, TRERF1, TRIM11, TRIM33, TRIM35, TRIM37, TRIM58, TRIM62, TRIM69, TRIP12, TRMT1L, TRMT2B, TRNAU1AP, TROAP, TRPM6, TRPM7, TRRAP, TSC1, TSC2, TSC22D3, TSEN2, TSG101, TSLIG3C, TSN, TSNARE1, TSPAN15, TSPAN5, TTBK2, TTC13, TTC17, TTC39C, TTC8, TTL, TTLL1, TTLL12, TTLL5, TTN, TTPAL, TUBGCP3, TUBGCP4, TUBGCP5, TULP4, TUT4, TUT7, TXK, TXLNG, TXNDC11, TXNDC16, TXNL1, TXNL4B, TXNRD1, UBA2, UBAC1, UBAC2, UBAP1, UBAP2, UBAP2L, UBASH3B, UBE2D2, UBE2D3, UBE2E3, UBE2F, UBE2G1, UBE2I, UBE2J2, UBE2K, UBE3A, UBE3B, UBE3C, UBE3D, UBE4B, UBN2, UBP1, UBQLN1, UBR1, UBR2, UBR3, UBR4, UBR5, UBTF, UBXN2A, UBXN4, UBXN7, UCHL3, UGGT1, UGP2, UHRF2, UIMC1, ULK2, ULK4, UNKL, UPF2, UQCC1, UQCRC2, UROS, USP10, USP12, USP14, USP22, USP24, USP25, USP3, USP31, USP32, USP33, USP34, USP36, USP37, USP4, USP48, USP6NL, USP7, USP8, USP9X, UTP4, UTRN, UXS1, VAPA, VASP, VDAC3, VEGFC, VIRMA, VMP1, VPS13A, VPS13B, VPS13C, VPS13D, VPS33A, VPS35, VPS35L, VPS37A, VPS50, VPS52, VPS53, VPS8, VRK1, VRK3, VWA8, VWCE, WAC, WAPL, WASF2, WASHC5, WDFY3, WDFY4, WDPCP, WDR20, WDR26, WDR33, WDR37, WDR59, WDR7, WDR74, WDSUB1, WIPI1, WNK1, WRN, WRNIP1, WSB1, WWC3, WWOX, WWP1, XKR6, XPNPEP1, XPO1, XPO5, XPO6, XPO7, XPR1, XRCC1, XRN1, XRN2, XRRA1, XYLT1, YAF2, YEATS2, YIPF4, YIPF6, YLPM1, YME1L1, YPEL2, YTHDC2, YTHDF1, YTHDF2, YTHDF3, YWHAE, YY1AP1, ZBTB11, ZBTB16, ZBTB17, ZBTB20, ZBTB35, ZBTB40, ZBTB44, ZBTB46, ZC3H18, ZC3H3, ZC3H4, ZC3H7A, ZC3H7B, ZC3HAV1, ZCCHC2, ZCCHC24, ZCCHC4, ZCCHC7, ZDHHC14, ZDHHC17, ZDHHC2, ZDHHC20, ZDHHC21, ZDHHC24, ZDHHC3, ZDHHC4, ZDHHC5, ZDHHC7, ZEB1, ZER1, ZFAND4, ZFAND6, ZFAT, ZFC3H1, ZFR, ZFX, ZFYVE1, ZFYVE26, ZGRF1, ZKSCAN1, ZMAT3, ZMIZ1, ZMPSTE24, ZMYM1, ZMYM2, ZMYM4, ZMYM5, ZMYND8, ZNF100, ZNF124, ZNF133, ZNF141, ZNF142, ZNF197, ZNF207, ZNF236, ZNF276, ZNF280D, ZNF292, ZNF335, ZNF346, ZNF362, ZNF367, ZNF398, ZNF418, ZNF444, ZNF451, ZNF493, ZNF510, ZNF516, ZNF562, ZNF568, ZNF577, ZNF585B, ZNF586, ZNF587, ZNF609, ZNF611, ZNF623, ZNF638, ZNF644, ZNF652, ZNF680, ZNF707, ZNF718, ZNF789, ZNF79, ZNF8, ZNF81, ZNF839, ZNF875, ZNFX1, ZNHIT1, ZRANB1, ZSCAN25, ZSWIM4, ZSWIM6, ZUP1, ZW10, ZWILCH, ZXDC, ZZEF1, ZZZ3

Column: Table_8.XLS-miRNA-targ-hsa-miR-96-5p-geneName
Caption: Based on the sequence information of known miRNAs, miRanda (Supplementary Table S7) and TargetScan (**Supplementary Table S8**)  Click here for additional data file
Genes (91): ADGRA2, ANKRD52, AP2B1, AREL1, ARHGDIA, ARHGEF12, ARID2, ARRDC3, ASH1L, ATG9A, ATP2B4, BASP1, BICD2, BPNT2, CAMSAP2, CAMTA1, CASP2, CELF1, CFL1, CLPTM1L, CPSF6, CYRIB, DOCK1, DOCK4, DSG2, EIF4EBP2, EIF5, EP300, EPAS1, FAM222B, FARP1, FLOT1, FN1, FOXO1, FOXO4, FRS2, GJC1, GNA13, GPHN, HAS2, HBEGF, IGF1R, IGF2BP1, INSIG2, KIAA1217, KLHL2, KPNB1, KTN1, LIMS1, LMTK1, MAP3K20, MAP4K4, MBNL1, MSN, MTCL2, MTHFD2L, NACC1, NAGPA, NCKAP1, NUFIP2, PAK1, PAPPA, PDLIM7, PHF13, PKN2, PLPPR2, PPIL1, PPP3R1, PTAR1, RALGPS2, RARG, S1PR2, SCARB1, SEPTIN11, SLC22A5, SLC25A1, SLC39A1, SLC7A2, SLF2, SPAST, SPEN, TIAM1, TLN1, TMEM198, TPT1, UBE2G1, UBE2L3, UQCC6, USP5, YES1, ZIC2

Column: Table_8.XLS-miRNA-targ-hsa-miR-1294-geneName
Caption: Based on the sequence information of known miRNAs, miRanda (Supplementary Table S7) and TargetScan (**Supplementary Table S8**)  Click here for additional data file
Genes (22): ARHGEF10L, ASIC1, CLASP1, DDI2, GORASP2, KCTD21, KLHDC8B, LCOR, MYCBP, MYCL, NOL4L, PIM1, PPIB, PRKAG1, SLC38A2, SLC7A6, SULF2, TEAD1, TMOD2, VANGL2, YOD1, ZNF644
